Source: Rummagene, which extracts columns of genes from supplementary tables. Genes are given as human symbols even where the study used another organism, and not in the table's order.

Genes (13): CCL2 CD14 CD163 IL10 IL13 IL17A IL1B IL2 IL4 IL5 IL6 IL7 VEGFA
Column: MI2020-8818044.nxml--Biomarker; MI2020-8818044.nxml--Biomarkers

Paper: PMC7644322
